Paper: PMC9854122
Gene lists read by software from the paper's tables and supplementary files (Rummagene). Names were converted to human gene symbols, whatever the organism studied; row order is not kept.

Column: Table_2.xlsx-Sheet0-Molecule_Name
Caption: explants (ND.TE), finding 364 proteins exclusively in DR tissue explants ( Figure 2C and **Supplementary Table 2**)  List of proteins (364) exclusively detected in Diabetic retinopathy tissue explants from human retina tissue  Click here for additional data file
Genes (363): ATP6V1G1 PPME1 NDUFB10 GPS1 GNPDA1 TFG IDI1 CDH2 IMPG1 ASAH1 IAH1 ANXA1 PSMB2 TP53RK HLA-A NUDT3 SEPTIN9 GSR KDSR CHCHD4 CSRP2 HLA-C AAK1 HMOX2 ASRGL1 L1CAM SSBP2 GOLPH3 ABLIM1 SNRNP40 ATL3 ADAM10 PDIA4 ARL1 BROX PSMB7 API5 NAGK CD47 PPM1B CNBP RNPEP TCEAL3 NPTN CADM3 SERPINB9 PNPO TOMM40 BPNT1 TERF2IP DST PBDC1 GEMIN5 PDLIM3 LNPK TMEM205 BTF3 CPLX3 LHPP APMAP NIT2 DENR FAM120A CALU TPD52 SEC61B DPP3 MLEC F2 DDRGK1 SCAMP1 AHSA1 MECR SCRN2 C11orf58 LSM12 SEC23A ERI3 ERO1A QPRT CAB39 NT5C2 UPF1 ADSS1 KBTBD11 VPS28 ISOC1 RBM14 SF1 GRN RBM8A SBF1 MT3 SEC31A ENSA CA14 SNAPIN CNPY2 RIDA GSTT1 UBE2Z GNG12 LRP1 GLG1 NUDC SH3BGRL MARCKSL1 EIF4G2 BZW2 PBXIP1 NUDCD2 PRAF2 PFDN2 PEX19 FN3KRP PALM UBE2V2 SNRPA CA1 PDLIM5 PPT1 FAHD1 EMC2 ADPGK EEA1 PEPD STAT3 BLVRA LAMP2 SERPINB1 RBX1 SHMT1 NPC2 AASDHPPT S100B DAZAP1 BZW1 FABP3 NCALD PLPBP TOMM20 EFHD2 LMCD1 TRAP1 PDCL3 ME2 GIPC1 BRSK2 MRPL12 CTSB PCP4 ABHD14B EIF3H FKBP1A MXRA7 SLC6A1 EIF6 RTCA DCLK2 AGFG1 ATP6V0A1 PREP TXNDC5 NUCB1 DPY19L1 APEH TJP2 PRKG1 HGS STRBP FEN1 TRA2B CAPG VBP1 RBM39 LMAN2 GMPR2 ZYX PCP4L1 BAG3 DUT PITPNA FECH TFRC DIABLO UROS VPS37A CARS1 TMED2 DYNC1LI2 MYG1 CDS2 TPP2 MOB1B ZMPSTE24 POLR1D GC NIF3L1 BABAM1 ITGB1 PIP5K1C HMGB3 EMC1 TCEAL5 IVD ABI1 PSAT1 GNL1 RRBP1 ACYP2 CDV3 ECH1 MYL12A ABCD3 GSK3B PSMB4 MANF TRIM2 DNPEP ANKFY1 SLC25A24 STX12 NDRG4 PAG1 DYNC1I1 ARL2 UBQLN1 SIK3 PCNP PSMB5 DNAJB4 UBXN4 PXN COPS5 STT3A ACOT13 TM9SF3 NUDT21 GSTZ1 SUGT1 CRKL TAGLN NDUFB5 TES GNPDA2 HDHD2 ACAA2 PYM1 LZIC EIF1AY EIF4B CP PITHD1 BLVRB TMEM245 RELCH HEBP1 SLMAP ATP5F1D CEND1 ARPC1A SDHD CNN3 OXR1 TMED9 TBCA PCCB PDAP1 IST1 GABARAPL1 PLS3 CA3 CLGN TMPO NT5C PACSIN3 SPRYD4 TSC22D1 TXNDC12 DDT PABPN1 PRMT5 AP2S1 TOR1AIP1 PHYHD1 ICAM1 GAP43 DPP6 DYNC1I2 RPL38 RPL8 CAST HARS1 G3BP2 HRG USP9X SF3B3 CNPY4 HMOX1 NDUFA1 SARNP MPDU1 TAF10 GNG5 RALY RAD23B RHOG RMDN3 NUDT5 ATOX1 BKGD SRGAP3 COBLL1 ACIN1 ZNF428 WDR37 BIN1 ABCF1 DTD1 FIS1 TSLIG3A ATXN10 CYB5B SAP18 PTMS HEBP2 STX7 KYAT3 PLXNB2 PTPN11 PSMD10 GSS YBX3 JMJD7 CRYZ CRIP2 PPP1R14B IPO7 PDXP SEC24B HOOK1 CACNA2D1 DIP2C GGCT SHMT2 GPD1L PAK2 SLC16A3 LYPLAL1 NOL3 CADM4 NUCKS1 MYADM ALDH1L1 NAPG RRAS MYL9 DBNL DHRS7 ANXA7 ITIH2 GNA13 PLIN3

Column: Table_4.xlsx-Sheet0-Molecule_Name
Caption: EVs showed that 1112 proteins are detected exclusively in DR.UrEVs ( Figure 3E and **Supplementary Table 4**)  List of 1112 proteins detected in Diabetic retinopathy urinary extracellular vesicles, and not detected in non-diabetic urinary extracellular vesicles  Click here for additional data file
Genes (1093): GALNT6 SLPI DIAPH1 HADHB ENPP3 ATP5MF RALY TOMM70 VAMP5 EHHADH SYK ABCD3 SHBG BPIFB1 TALDO1 TOMM40 CC2D1B PLD3 ETHE1 RPL29 PGLYRP2 PTBP3 PTPRA SERPINC1 HSD11B2 NUDT5 PRKCI MAPK3 RAPGEF3 NNT EEA1 PTH1R TECR SBSN DUSP9 MUC5AC MVP REPS1 MTCH2 MACROD1 RTCA PDIA6 PRRC1 UBE2D3 RNASET2 THEM6 RPL32 EIF5 LAMTOR5 C12orf75 LMTK2 TM9SF2 IL1RN RPL12 CSNK2A1 GNE DYNC1LI2 HNRNPH1 GRTP1 ARRB1 PAK1 CUL4A CNN2 EXOC1 ECM1 OGDH GLS LAMA5 RPSA XPNPEP1 NARS1 KLK7 CLDN5 PHB1 LETM1 COPA DPYSL2 RPL18 PDLIM1 UBL3 SCPEP1 RPL15 ATP11A HTATIP2 RPS23 RPN2 EXOC5 PSME2 CYB5A RPL10 SCAMP2 ADORA1 PPP5C ACTR1A HEXA GAL3ST1 UBR4 QARS1 CTNNB1 SLC25A24 CSPG4 PICALM HSPD1 PTPRS IMPDH2 AKT2 COX4I1 PAPSS2 DDX17 ACSS2 SND1 TRAPPC2L PHACTR4 NCF4 SAR1A SPCS3 ITIH3 PLPP1 RPS7 SERPINB8 STAT5A ARL1 AKR1B10 EIF3M IGF1R CLIP1 SIRPA NUCB2 TSPAN3 AGT PPP2CA APOBEC3A SSR4 LMNA IDH3A TRAPPC3 SQOR LTF EEF1E1 SERINC1 NDUFS1 RPL7 F2R CPQ TPD52 ITIH2 UQCRQ COASY CANX AP1M2 ZNF185 PRKD1 HNRNPU DCTN1 GAS6 SERPINA6 ALDH8A1 EXOC2 IGSF8 ITGAM ALOX15B RPL14 PMVK CCM2 DIP2C RYK CYBB LRPPRC NDUFS2 PDGFRB CTSA RPL34 TGM1 ATP5MG BLMH TBC1D4 GPR180 GOT2 PSMD3 BCR ASMTL TRIM16 PPT2 RAB17 PLEKHA1 TAP2 RPL3 TST SCFD1 RPL13 ANGPTL2 CFI FREM2 MIEN1 TMED7 ANTXR1 SCAMP1 COXFA4 NDUFS8 HNRNPC MDH2 NUBP2 EIF3H ETFDH AP3D1 FGG PSME1 PAICS ANGPTL3 XRCC6 RPS15 PSMD6 SDC2 REEP5 RARRES1 DPP6 PSMD9 MGST1 PSMB8 AP2S1 EIF3C UBA6 NHLRC2 EIF3B NECTIN2 HNRNPM KLK1 DSC2 DDX39B ALDH4A1 PLXNB2 PITPNA PSMB2 SOD2 LRATD2 ACSM2B TMEM9 PSMD4 PRKDC KLK13 CDC42BPB AOX1 CTNNA1 SLC2A12 ELANE HNRNPH2 AXL NUCLEOLIN THBS1 KLC1 LRG1 COX5A EFNB1 GJB1 COPS3 VMO1 LPP SH3GLB2 GCN1 FUCA2 GAMT EPN1 LAMTOR3 HMGCL BRAF AP3B1 SFRP1 STRAP NUTF2 AKAP4 CSE1L PLA2R1 GNS MIPOL1 PLOD1 ACOX1 EIF3I EPHB6 MUC21 ATP5PD F11R IDH3B GBA1 LRRK2 POR ALDH6A1 PAK2 EEF1G CD84 RTN4 LMBRD1 PRXL2A COPS2 LRBA ROCK1 FCGBP COPE RPS16 AFM ABCF3 DUOX2 WASF2 NDUFA9 RPS19 GPC1 ALCAM MRAS MYDGF CYC1 RPS8 MB NDUFB10 FBLN1 EPHB4 TPPP3 NPM1 KPNA3 HNRNPR NT5C SSR1 CSTA TMED9 GPHN DLD PABPC1 AIMP2 ACAA1 RPL22 RPS3 DLST DDX5 NPR3 NQO1 NDUFA5 ACAA2 SEC22B EMD STXBP1 RANBP1 HNRNPAB EXOC3 CRK TPRG1 FN1 FABP4 RPLP1 GNA15 IDE COMMD3-BMI1 F11 MGAT5 LRCH1 BPI RELL1 MAN1C1 TPD52L1 TTC22 COMMD2 WDR37 THUMPD3 FSCN1 ARSL SERPIND1 DECR1 SLC12A6 CAMK2D SNX27 PRPS1 C1RL MAP2K6 DARS1 HADH PIP4K2C LCE3A PSMC3 CNFN P4HB SERPINB1 NAGA PLEC APOL2 SEPTIN9 DMBT1 PSMD10 COPG2 GORASP1 CHDH STK39 FSD1 MEAK7 HSD17B11 PLSCR3 SEC24C ERO1A RPL13A DUSP3 RRBP1 DDX19B SERPINB2 GALC RPL19 GALNT7 NOTCH2 H1-2 GPX3 TRAPPC5 CDH16 EDIL3 GLUL SNX4 PRKAB1 ENDOD1 MEGF8 DCPH1 TWF1 RPS2 UAP1L1 UPF1 SEC23B PCMT1 AMDHD1 SLC25A23 DNPH1 NAP1L1 SH2D4A MRGPRF FARSB GM2A PALM PSMD11 MCC FKBP3 CZIB XRCC5 DOCK7 SLC5A10 CARHSP1 MCCC1 SECTM1 SARS1 XPO7 CFHR2 NDRG2 MFAP4 PHB2 STAM2 TRAP1 EPHA2 LONP1 SLC39A14 LYPLAL1 ATL3 EEF1B2 SPRR2A CS ALOX5AP SLC25A13 PPP2R2A SUCLG1 EPHX1 BCAP31 LAPTM4A LARS1 MYO1E HSPA9 SRGAP2 ARCN1 PARVA RPS18 JUP NF2 ARHGEF16 NAGK SPCS2 XYLB SIL1 SDF4 MEGF9 EPB41L4A MUC13 LRRC47 SLC39A6 NDUFAB1 CKAP4 GGACT TMPRSS11D AGR2 IFI16 UFL1 MYO1F H1-3 VAPA VPS13C ILF2 SEC61B LAMB2 TNXB ARHGAP29 CDC37 SLC9A3 SEC13 PCK2 RDH11 RPL17 SERPINB13 GPC4 CLEC14A TYRO3 SPTBN1 HSD17B10 HP PSMA2 SLC1A5 ABLIM1 PREP PRKCZ HNRNPL RAB34 TNIK MAP2K1 DGKA TJP2 RACK1 DNM1L ADAM10 EFEMP2 PLOD3 NDUFV2 CUL3 H3-7 SERINC3 ABRAXAS2 RNF114 RPS6 MINDY1 DPP3 HK1 HSD17B4 CHP1 HUWE1 TXNDC5 SYNGR2 A2ML1 TJP1 FAT1 GATM ATP5PB RPS5 DLAT TAX1BP3 AIFM1 CORO1A WARS1 GPT CSDE1 AP2M1 PLAT FN3KRP PMM2 ADRM1 MAN2B1 RPL35A BPIFB2 RAB9A MIOX XPO1 F3 CNN3 FERMT2 LPL PSMD1 ATP5MK MAPK14 NPTN MLEC GMPPA PRXL2B ARHGDIB BIN1 PLXNB1 TSPAN14 PSMC1 SPRR1B DOCK6 NPHS1 TBC1D24 PTPA ICAM3 CAST UGT2B7 ATP5F1B SPTBN2 H1-5 CDHR2 CGN PLCD3 RPL27 GANAB ATP2B4 PI16 FCN2 FGF1 CNDP1 SLC29A1 RTCB SDHA NCAM1 HDAC6 ETF1 RPS9 COX7C MYOC GSTK1 TNPO1 NAXE ERLIN2 ACSL1 PDIA4 NUCB1 C2orf80 PSMB1 PI3 HSD17B12 MPO TGM3 AZGP1 SWAP70 SHANK2 CTSO EIF3L DAB2 LBP GNL1 METAP1 SSH3 HPD PSAT1 LZTFL1 RPL10A GLRX3 ITGB2 TMPRSS11B SLC16A4 TSPAN9 MVK PAH STMP1 DCTN5 GULP1 PDIA3 PCDH12 PTBP1 BSG SLC17A3 NACA HNRNPF COXFA4L3 SERPINB3 NDRG3 PLA1A NQO2 ACO2 RPS4Y1 HAMP SAMHD1 EXOC4 ITGB8 RPLP0 MPI PNPO RPL5 ABCC2 RO60 IGFALS HMGCS2 PPIB CTNND1 COPS4 DSG3 TBCB SERPINB5 ABAT DDOST KCNJ1 AHSA1 NEU1 FLII CEACAM1 CEACAM7 ADD1 IMMT RABGAP1L RPS27 MUC6 CALHM5 AASDHPPT RPS15A RPL18A AIP PROCR NUDT4 HEXB SDR16C5 MGST2 GOT1 HIBCH SUCLG2 PTPN6 ECHDC1 COPB2 SERPINB12 PCDHGC3 STX11 ATP5PO APP SMIM1 SPRR1A RPL37A EIF2S2 IL18 PC ISYNA1 OSTC LMAN1 XDH NDUFA10 ITGB5 PRCP PLEKHD1 YKT6 SPP2 ART3 GINM1 SLC44A1 FH RPL30 RPS26 PKP3 DNPEP TWF2 ITPA CDK11A LSR CA12 PFKFB2 SEPTIN7 GALNT18 ADH6 IRAG2 MYADM IARS1 PRTN3 EEF1D DCTN2 AAMDC TRHDE RPN1 PLAA SERPINB4 FBXO2 TRIM29 ANXA9 CUL5 MMRN2 ERP44 CEMIP2 GUK1 PSMD5 RPL23A IVL HLA-E OGFOD3 TRIM25 HAGH MORC4 INSR SCRN1 AK4 NINL PPT1 RANBP2 HNRNPA3 CAMK2G HK2 LYVE1 RPL9 SDSL SPRR2E NDUFB9 RPL6 LEP TMT1A DNAJB1 CRTAC1 PDHA1 OGDHL TOM1L2 ALAD MYLK RPL21 ETFA TRIOBP KCTD12 DYRK2 HINT2 TTLL12 CFB RPL27A DHRS4 RPE MAN2A1 FN3K GGT6 GALE PYGL PGM2 TUT7 H1-0 ARG1 USO1 RBBP9 CCDC6 ADAMDEC1 PRDX3 RPS24 COX7A2 NFASC CARMIL1 MAPRE1 OAS1 GBP6 RUVBL1 ESYT1 IMPA1 AP1M1 ITGA1 TPST2 GYS1 TXNRD1 SCEL SCGB1A1 DYNLRB2 FLRT3 PSMB4 ORM2 SUCLA2 F2 MGLL SPTAN1 SEPTIN2 EPRS1 MACROH2A1 DYNC1I2 RPLP2 CPN1 ASL ACSF2 RTN3 RARS1 RDH10 LY6D WDR72 ATP2B1 SEPTIN11 RPL28 SELENOF KHDRBS1 ARHGAP28 RBM47 SLC34A3 GFUS TMEM106A SPRR2D RPS4X COPB1 HSDL2 ARPC5 ERLIN1 SSBP1 COPG1 RPL38 VASP RGSL1 SCRN2 MXRA5 TARS1 CNNM3 PPCS MYL12A CNTN1 UBXN6 NUMA1 PLG SLC30A7 HNRNPH3 HNRNPDL LUM AFG3L2 WDR48 CILP2 LCN2 HNRNPD OAF NAPRT GALNS ANGPTL6 NIT1 CSK EPB41L1 ACAT1 ECHS1 RPS6KA1 POF1B ELOB ACADVL MAT2B PTK7 FBLN7 PIN1 TOM1L1 UQCRC2 EPPK1 OPLAH SAMD9 ARHGEF12 MAB21L4 LITAF AGL VPS29 ADGRF1 ATP5F1C PLEKHF2 CALML5 MAPK1IP1L C1QBP ACADM DAG1 AGFG2 LMO7 RIT1 EIF3E SLC25A1 MGP TAF1 PSMD7 PRKAA1 HID1 COX5B UGGT1 RPS11 CLCA4 PDHB PCDHA13 PPP1R7 INF2 RPL24 SULT1C2 PEX11B RPS20 GLYAT CAMP DSG1 TRIP10 PADI4 DSC3 OSTF1 ACSM2A DHX9 LRRC1 FUCA1 PSMC4 PPFIA3 ROBO4 LRRC59 UQCRC1 ARL6 UBE2V1 SLC26A1 S100A7 APPL2 CPNE1 DYNC1LI1 CASP14 MAOA PCOLCE NUDT2 PA2G4 ETFB COX6C ARPC5L PPME1 WASL PLEKHA5 PVR RIPOR1 STX2 RPL7A RPS14 DBN1 EIF3A HGD NT5C2 TUFM QSOX1 SEPTIN8 RPS17 DDX1 TSPO VWA1 GPD2 HMCN1 NID1 GMDS APPL1 LRRFIP2 EIF2S1 CNTLN G6PD PCID2 PLIN3 HACL2 PLA2G15 SLURP1 EXOC8 APMAP GARS1 MNDA EIF2S3 EFNB2 SULT1A1 VAV2 MBTPS1 NONO PPP4R1 SLC2A3 IFIT5 KIF13B GNPDA2 SYNCRIP PDLIM2 DNAJC3 SLC2A2 TACSTD2 S100A13 LMNB1 SGTA STEAP3 ASB6 CYB5R1 LANCL2 RPL11 SEC31A RAB22A NAGLU AP1G1 CIAO1 FUT6 VCAM1 GDA PKN2 RPL23 MARS1 MARVELD3 CPPED1 GLA TMED2 TMED10 ATP2A2 PRKAR1A EIF3F RABGAP1 SBDS ALDH7A1 VARS1 NDUFS3 EIF1 CYB5R3 DPT LAMC1 PGRMC1 WDR26 ADAMTS1 CTSL DPP7 RPS13 NDUFB3 TNNT1 DSG2 PGC VPS26A ERMP1 PPIF KL

Column: Table_1.xlsx-Sheet0-Symbol
Caption: 1500 and 2000 proteins, 264 being exclusive to DR EVs ( Figure 2A and **Supplementary Table 1**)  List of proteins (264) exclusively detected in Diabetic retinopathy extracellular vesicles released from human retina tissue when compared with Nondiabetic EVs released by human retina tissue and the culture media  Click here for additional data file
Genes (261): IMPG1 ME1 SERPINA1 PBLD SNTB2 UBR4 SND1 MAP2K1 CYFIP1 PHGDH PNN ATP5F1C RPN2 HACD3 LYPLAL1 COMT SRP54 RDH10 APMAP VDAC3 LRPAP1 S100A6 PLCD1 PSMB4 GALM STAT1 NUDT16 CLASP1 ITGAV PCYT2 PAFAH1B3 SELENBP1 VDAC1 ATG7 SEPTIN9 MTHFD1 PSMB1 BANF1 CALU SYNM PLAA VAPA FCSK PSAT1 GNPNAT1 CLIC5 CTNNB1 ANXA11 HPCAL1 CPNE3 ANKFY1 HPCA ATP5PB ABAT COMMD9 SLC2A1 ABCE1 RCN1 ALDH1A3 C11orf58 CLTB TMT1A HBG2 PSMB5 COX4I1 CLIC6 HRG DDOST PEA15 ASAH1 SLC25A3 ALDH6A1 TMED7 CTNNA2 APRT LIN7A FBN1 CES1 XPOT JUP ETFA PON2 RAB21 KIFBP PRELP FTH1 RPN1 B2M LAMP1 ALDH3A1 ETF1 H1-10 ALDH1L1 GLUD1 MPST RALA KIF1A FRYL NQO1 ERP29 EIF2S2 CTNNAL1 RAD50 ACTN4 SLC25A5 TTLL12 FLOT2 CMBL NHERF1 SKP1 VTA1 FTL ERLIN1 RNH1 HSPD1 ALDH3A2 RAB18 REEP5 SLC3A2 RALB VAPB THY1 BZW1 BSG PNP RAB5B AP1G1 FLNC DOCK7 HSD17B2 AMPD2 SEC23B PGM3 CHMP4B ATP2B1 DSTN GART SAR1A CYB5R3 PSMA2 ALDH2 ALDH1A1 TMED10 VAMP2 FLNB SLC25A4 ARHGAP1 DMD S100B PCYOX1 GSK3B AMPD3 PSMA7 A1BG BLVRA RPE65 PSMB7 PADI2 MYO1B PTGR1 RPL36 CLGN RAB2B ERLIN2 MXRA7 LRP1 ATP5F1A NEK9 NRBP1 SEPTIN5 HACL2 ADSS1 CORO1B ADSL SLMAP IMPDH2 CRYL1 AOC2 KLC1 NEFM HTRA1 ICAM1 P4HB MYDGF COASY EIF5 VPS4A ATP2B4 RHOB FABP7 RHOG PDIA4 PKP2 DYNC1I2 TECR RTN1 IGF2BP2 VAT1 BLVRB EHD2 TP53RK CTPS1 ACTN1 RPS6KA3 MAN2C1 CTNNA1 NEFH PDIA6 PBXIP1 SLC25A6 CTPS2 FLOT1 NCALD SAR1B PRDX5 LIN7C UROD RCN2 MTPN HSPB6 PYCR3 HSPA9 RABGGTA MYH14 GNG7 UGDH NGFR EPHX1 CTNND1 PHPT1 STIP1 MAP1S CSDE1 ATP1B1 ATP2A2 ACSL3 CYCS NCAM1 SEC22B CAPN2 RPL8 RGR SNX6 VAMP3 CTSB ASMTL INA IQGAP2 ANXA4 ARCN1 RAB5A VDAC2 PSAP NT5C2 DBI ANXA1 ANXA2 AOC3 ASPH SF3A3 LGALS3

Column: Table_3.xlsx-Hoja1-Symbol
Caption: detected in DR extracellular vesicles that were further correlated to compartments via bioinformatics ( **Supplementary Table 3**)  List of 228 proteins detected in Diabetic retinopathy extracellular vesicles when compared with diabetic retinopathy tissue explant secretome  Click here for additional data file
Genes (226): HSPD1 PADI2 HSPB6 CMBL ERLIN1 CYFIP1 ANXA11 PEA15 EPHX1 RAB5B FRYL CLTB MTHFD1 BSG BANF1 PCYOX1 CPNE3 FTL CLIC6 HACD3 HSPA9 ALDH3A2 KLC1 ETF1 SERPINA1 FLNB RAB18 EIF2S2 MYDGF ERLIN2 GNG7 STIP1 GLUD1 IGF2BP2 CTNNA1 SYNM TMT1A NEK9 APRT PSAP VAPA TECR CTNNB1 PNN CYCS RABGGTA SRP54 SAR1B XPOT VAMP2 MAP2K1 LAMP1 FABP7 PAFAH1B3 RAB21 CAPN2 RPL36 GALM MYO1B KIF1A ATP5F1C CTNNA2 PLCD1 RAD50 ME1 ETFA SELENBP1 MAN2C1 CRYL1 VDAC3 PTGR1 RTN1 ERP29 MTPN GNPNAT1 ARCN1 PLAA NRBP1 AMPD2 ANXA4 ATG7 CTNND1 ANXA2 NUDT16 AP1G1 DDOST CLASP1 NCAM1 PBLD ASMTL UBR4 VAMP3 RAB2B THY1 ALDH3A1 HTRA1 DBI SLC2A1 FCSK RHOB PSMA2 HACL2 VAT1 PRELP HSD17B2 SND1 TMED10 PYCR3 NEFH DSTN IMPDH2 LGALS3 VDAC2 DOCK7 PKP2 FLOT1 ATP5F1A COMMD9 COASY TTLL12 GART UROD ALDH1A1 CLIC5 RGR ATP2B4 RPN1 SLC25A5 VDAC1 NQO1 ASPH CYB5R3 P4HB JUP S100A6 CSDE1 INA AOC2 RALA FLOT2 SEPTIN5 SEC23B CHMP4B COMT RALB B2M PDIA6 SAR1A HPCAL1 ADSL ACTN4 COX4I1 ACTN1 ATP2A2 ALDH2 LRPAP1 DMD PGM3 ATP2B1 RCN2 RAB5A PHPT1 ATP5PB STAT1 FTH1 PSMA7 SLC25A6 UGDH NGFR FBN1 HBG2 MPST AMPD3 LIN7A ALDH6A1 LIN7C VAPB REEP5 RPN2 EHD2 RCN1 VPS4A RPS6KA3 CTPS2 ABCE1 SNTB2 ATP1B1 CORO1B A1BG SLC25A3 MYH14 PNP PRDX5 SLC25A4 EIF5 NEFM IQGAP2 PHGDH PON2 NHERF1 SNX6 CTPS1 VTA1 RDH10 KIFBP RNH1 PSMB1 TMED7 H1-10 RPE65 SEC22B MAP1S FLNC ABAT SF3A3 ITGAV SLC3A2 PCYT2 HPCA SKP1 ALDH1A3 AOC3 ARHGAP1 CES1 ACSL3 CTNNAL1

Column: fendo-13-1077644.nxml--Gene
Caption: both sample types. This comparison revealed 57 common EV proteins ( Figure 4A ; **Table 3**)  57 proteins detected both in diabetic retinopathy extracellular vesicles released from human retina tissue and diabetic retinopathy urinary extracellular vesiclesJUPATP5PBALDH6A1HSPD1NQO1CTNNB1P4HBBSGMETTL7AETFACOX4I1ATP5F1HSPA9TECRRPN1CTNND1TTLL12CYB5R3ATP2A2DDOSTRPN2TMED10COASYAP1G1PDIA6MAP2K1ARCN1IMPDH2PSMB1MYDGFSEC22BPSMA2ATP2B4ETF1EPHX1SND1CTNNA1TMED7ATP2B1ABATVAPAEIF5KLC1RDH10ILVBLPLAAASMTLNCAM1SAR1ASEC23BDOCK7ERLIN1ERLIN2REEP5CSDE1UBR4EIF2S2
Genes (56): CTNNA1 PSMB1 ETF1 MAP2K1 EPHX1 COX4I1 REEP5 HSPD1 CSDE1 BSG CTNND1 SAR1A ARCN1 IMPDH2 MYDGF ETFA PLAA HSPA9 SEC22B TMT1A CTNNB1 EIF2S2 VAPA ATP2A2 RPN2 RPN1 CYB5R3 PDIA6 RDH10 JUP P4HB ATP5PB HACL2 NCAM1 UBR4 NQO1 PSMA2 KLC1 ERLIN2 AP1G1 ATP2B4 DOCK7 ASMTL TECR TMED10 TMED7 COASY ERLIN1 SEC23B ABAT ALDH6A1 SND1 DDOST ATP2B1 EIF5 TTLL12
